Gene lists read by software from the paper's tables and supplementary files (Rummagene). Names were converted to human gene symbols, whatever the organism studied; row order is not kept.

Genes (7): BLK, BTK, EGFR, ERBB2, ERBB4, JAK3, RIPK2
Column: 42003_2025_8940_MOESM2_ESM.pdf-1-TK_target

Paper: PMC12669636
